Paper: PMC4813181
Gene lists read by software from the paper's tables and supplementary files (Rummagene). Names were converted to human gene symbols, whatever the organism studied; row order is not kept.

Column: ijms-17-00318-s001.xlsx-Table_S2-Table_S2_34_enzymes_containing_3D_structure_in_GSH_metabolism
Caption: Click here for additional data file
Genes (33): GSTM2, GSTA4, G6PD, IDH2, GSTK1, IDH1, GSTA2, GSS, SMS, LAP3, RRM1, GSTM4, GPX5, GPX3, TXNDC12, GPX2, RRM2B, GSTP1, GSTT1, GPX1, SRM, RRM2, GPX4, GSTT2, GSTM1, GSTA3, GSTO1, GPX7, PGD, GGCT, GSTA1, ODC1, GSTZ1
